Paper: PMC3116150
Source: Rummagene, which extracts columns of genes from supplementary tables. Genes are given as human symbols even where the study used another organism, and not in the table's order.

Column: stem0029-0847-SD2.xls-Table_S5-Gene_name
Caption: different donors and additionally two samples of CD133+ cells from mobilized leukapheresis (Supporting Information **Table 1**)
Genes (686): PRPF19, PIEZO1, DNAJC9, FCER1A, RRN3, GFOD2, SPTBN2, LYRM7, HMOX1, COL18A1, UBR1, MAGOHB, CMTM4, NDUFB6, HOPX, GFI1B, TUBB4B, TADA3, BCL2, GATA1, ARRB2, PPP1R15A, GAL, SAP18, CENPW, PLEKHG1, EGR3, NDE1, ZFC3H1, CLC, DENND1C, PRSS1, SCML4, POLR3K, TESC, PGM5, CKS1B, PKIG, PTH2R, PPIL4, IL6R, SPARC, FBXO31, SPC24, AK1, GTPBP1, ST6GALNAC3, NPRL3, NEIL1, PRDX2, TIMM8A, C19orf33, PBK, CCPG1, STEAP3, CDH9, TPSAB1, SNRPC, EPOR, RAB31, ROBO4, AMMECR1, DHRS12, LAT, TKFC, CD300LF, USP7, DGKA, P2RY13, CHD8, CNOT4, OAS2, TRIM29, PPP2R2D, ACSF2, BOP1, KLHL35, NECAB1, C22orf39, NNMT, HASPIN, MICAL2, XK, SPTA1, NDUFA7, CLIP4, PKLR, CD207, AMHR2, GMPPA, CCL2, NUDT11, TIMP1, KCNH2, SEMA4C, SOX21, FERMT3, ABCB8, MANSC1, B9D1, YBX1, AUP1, CDC42EP4, TNFSF10, LTBP1, HYPK, SCARF1, BAALC, MARCKSL1, KEL, HBEGF, RNFT1, DOCK1, ZNF766, CCDC69, MAL, SH3BP5, TUBB3, GLRX5, CASP5, SACK1D, SPNS1, HSPB6, ISOC2, PLCG2, S100A4, ADD2, PITPNA, KLF1, GPR156, CDC20, TRIM52, PIP4K2A, SCNM1, MAN2B2, PIGQ, RHOQ, POM121, CD36, ISY1, AHSP, CNP, CAMK1, SNX21, SORL1, CRHBP, UBE2T, PPP1R14A, DMPK, COX8A, LRCH2, DUSP22, MYO5A, CPTP, LAPTM4B, MYL4, ZC2HC1C, FAM133A, PRRT1, ADRM1, PRELID3A, ITGA2B, SIRT5, CALD1, UCHL1, PPBP, HBD, ADAMTS14, RSAD2, CD109, RHAG, TNFRSF10C, DENND1B, INO80C, ACHE, TRAF5, PRG2, LY96, LAMB3, TSPOAP1, CMTM5, ZBTB8A, PCCB, TEKT4, ITGAD, ATP10A, PTOV1, ALOX15B, SLC52A2, TENT5A, SDC4, SOCS3, PRR16, ARHGEF3, KLF10, FAM89A, RASGRP1, ZBTB21, CDKL3, EPCAM, RARG, GAS2L1, SDK2, CHRM2, PPP1R37, USP27X, TOMM20, PPP2R3B, RCCD1, LTA4H, ATP2A2, ASL, IFI44L, GORASP2, NAPSA, MFAP2, ZNF44, EVI2A, MYBL2, BLVRB, INTS11, MRPS17, DOT1L, ARHGAP25, ELOC, NSUN7, S100A10, BSDC1, SCOC, INPP5F, RGS3, DNASE1L3, GZMB, FXYD3, TUBB2A, BRD2, MGAT3, GATA2, ARPP21, FAM193A, FLT3, XYLT1, GBP1, KIF13B, NSD2, SNX22, LRRC47, PUS1, ZNF112, PDE7A, VPS37B, KGD4, CMBL, SELENBP1, MDK, PRKAR1B, LCP1, APEX2, GLIPR1, SERPINB6, QTRT1, CYB5R3, S100A2, LIMS3, FOXJ1, ADGRG6, UBE3C, MUC1, DNAJC8, RAB11FIP2, CA1, GBP2, MTCL1, CSF2RB, GBP5, TMEM200A, CD82, RBX1, GPR173, TMEM92, SLC39A3, TST, DUSP6, SLC27A5, ARL8A, CYSLTR1, DNAJA4, LITAF, QRICH1, FLAD1, EFCC1, ZFP36L1, GCN1, SLC43A3, GAD1, NSFL1C, CDKN2A, MPZL2, PROM1, HSPA8, ANGPT2, DSTYK, CNGA1, SELL, PF4, SEC61G, TRIB2, TCF3, TMEM14B, DPM2, RAD1, NOSIP, LRRFIP1, PHF20, ABHD6, RRP9, HAMP, FADS2, DRC11, KCNK5, ZFAT, PRKAR2B, JAM2, FUT1, HDC, HAGH, EMCN, HSD17B14, ISCA1, PRKCH, ALDH4A1, MTA3, TUSC2, BIRC5, RFLNB, DHRS3, UROD, IL36A, SEPTIN5, MRPL14, UBE2F, ARID5B, PC, NUDT21, HIGD1A, CRACD, STARD9, SORBS1, LEF1, RPL10, HLF, PYCR1, IL27RA, PSMA7, GUCY1A1, ITGAE, MCM5, WIF1, SLC25A15, RNF123, PLPP4, NDUFA10, LPCAT3, KHNYN, TMEM252, FAM178B, DHRS11, AKR1C1, AMOT, ANK1, ZNRD2, ATP5MC1, APOBEC3C, UBE2C, TNPO1, FCGR3A, TMEM63B, MYO1C, TMEM51, HMBS, MLKL, CACYBP, TUBB, UBXN10, XIRP1, HSPBP1, SMARCA2, ANKRD39, CEACAM8, COL6A5, CLDN10, ATF5, IL15, LAG3, TMEM141, HDAC7, PRDM16, MRPL2, FHIT, PTTG1, P2RX5, CD5L, NKAIN2, SHARPIN, S100A11, CTNNBL1, ABLIM1, FXN, ERO1A, TSPAN14, POMGNT2, NOP10, BEX5, IL18RAP, SDHA, PIGX, CCL18, PPT2, MANBAL, MYO5C, P2RY8, CSTL1, SMARCB1, UBE2NL, CD300A, HSD3B7, DMKN, TPGS2, IL40, PGLYRP1, AP1S2, DYNC1I2, DTYMK, S100A6, SAR1A, CEACAM1, ADAM28, CHD3, HP, ROBO3, USP31, C1QB, VAV3, VSIG4, OBSL1, CD200, GIMAP6, SLX1A, ABR, HNRNPH1, MS4A4A, RNF182, H2AC16, PYGL, HSPA5, NPTX2, FJX1, MS4A2, AIF1L, CSAG2, NRN1L, EXOC5, CAPRIN2, KCNN4, STAT3, RBPMS2, TRAF3IP3, CD53, MTRFR, TRIP10, TTC39C, RIC3, EPX, NDUFB9, ATP7B, PRSS3, HOXA3, RILP, ALAD, TXNDC17, TLE2, TTLL12, PLAAT2, CLEC4C, KMT5C, IP6K2, CYP2J2, ZNF333, CTSG, PNMT, PSMD8, ITGB4, NFKBIZ, DLC1, YPEL4, H2BC21, RNASE2, CFH, RANBP1, BOLA1, HPS4, POLE4, PLCB1, SORD, SEC61A1, SLC2A5, MYH10, ATP8B4, ZNF318, LCN2, UQCC2, TECPR2, GNPTAB, DENND11, TAOK3, MX1, SYNGR1, LMNA, KRT23, C6orf89, NPDC1, PCSK7, MPL, ATXN1, MTG1, SH3RF1, FANCE, KCNK6, REXO2, PTTG2, GMPR, CD34, DOCK3, CAMK2G, HEG1, SLC22A23, LPIN1, ATL1, FZD5, VIM, TCL1B, TLCD3A, IDS, FNBP1, ARHGAP19, STX3, CDH1, SF3B5, GALNT10, ROGDI, SERF2, STIP1, DPYSL2, CALCOCO2, AIFM1, NECTIN1, CYB561, ITGA9, PPOX, DDX54, AHNAK2, UBE2S, ADORA2B, PFKFB4, PSMG3, ARHGEF17, ESYT2, CD33, UPF3A, THSD4, TLE6, ITPRIPL2, DDX41, ZNF467, ARMCX2, S100A8, FASTKD4, GIMAP5, CYBB, PXN, LINGO4, EPB42, PSTPIP2, RFESD, COL24A1, CSRP2, SLC11A1, OGG1, SMO, THOC6, GOSR2, CCDC32, NYNRIN, C1orf162, SPINK2, MARVELD2, SLC4A11, PPIB, BPI, CALN1, C9orf43, L3MBTL1, DPY30, PLK1, NIBAN2, CCNB1, ZNF587, MRPL28, FABP3, XKR6, AURKB, NUP98, APOBEC3F, KRT14, UBASH3A, YIPF2, CCNB2, FAM222A, SPN, GZF1, MPC2, PKD2L1, ACSM1, TMEM204, EEF1E1, HEPACAM2, PCYT1B, NMU, CD63, BCL2L11, BCLAF3, YBX2, IMP4, TMC8, AMIGO3, PRG4, CDT1, FHL2, PAQR8, IKBKB, PSMC3, CRYM, PRMT1, ASGR1, HCN3, SEC14L4, SERPING1, RYR3, RBPMS, GP1BA, RRS1, FGD5, RECK, PRSS2, FAM216A, TCEAL2, ALDH2, ST6GALNAC1, HOXB5, PGP, RPL15, MPV17L2, CNRIP1, SLC10A4, BOLA3, SUCLG2, GBGT1, SLC44A4, C4B, CRIPT, GBF1, ICAM4, ABCB1, SULT1A1, TPM1, C19orf38, FBXO7, NUP93, FCGR3B, EIF2AK1, PDCD4, NFKBIB, TPM2, CNBP, DIP2A, TUBB6

Column: stem0029-0847-SD3.xls-Table_S10-Gene_name
Caption: different donors and additionally two samples of CD133+ cells from mobilized leukapheresis (Supporting Information **Table 1**)
Genes (329): PHF21A, HIPK1, PDCD4, RARG, USP31, KDM6A, RAC1, RICTOR, TSPAN12, STX17, SCAMP5, STX1A, BMP1, MAFB, UBQLN1, PLAU, TRIB2, B3GAT2, MAP3K7, CILK1, MARCKS, PMP22, MAF, MAP2K7, HEXIM1, NUDT6, DPF2, ECPAS, FZD5, PPP3CB, TRIB1, USP9X, EPC2, MYCBP2, SH3RF1, BTBD7, RNF145, ARHGAP19, PRP4K, TPM1, SNX22, MAB21L2, PKIA, NUDT11, ZFAND3, HNF1B, KMT2A, MRC2, CREBBP, ERO1B, HDAC7, CBL, CDKN1B, CDK13, TNKS, NLK, SATB1, FUT1, ETS1, CDC42SE1, ADNP, MAP2K6, BLOC1S5, RPS6KA1, MYBL2, INSIG1, VTI1B, UBE3A, CIT, COL4A2, CHD9, MGAT4A, MINDY2, NIBAN2, MLLT11, HECTD3, RNF138, PPP3CA, VPS37B, ZFP36L1, DHRS11, DYRK1A, MTOR, MYO5A, MAP4K4, VGLL4, KAT7, UBE2D1, AKT3, CLK3, MAN2A1, YBX3, ATXN7L2, ESRRA, PGP, TIAM1, PTP4A1, MEX3B, EZH2, PITPNA, DLC1, TUSC2, MYLK, BCL2L2, IGF1R, PTEN, TUBB2A, GMFB, EP400, SEMA4C, EXOC5, BAK1, JARID2, PAN3, YWHAG, ABHD2, CAMK1D, OXSR1, PPM1B, HDAC9, B3GNT5, MARCHF6, COL5A1, HECTD1, KCNMA1, TSPAN14, PNRC2, OTUD4, HMGB3, BET1, PHC1, GRK2, ARL8A, COL24A1, ZEB1, STK38L, COL6A3, WDR26, RTF1, FEM1B, HGS, HCN3, KMT2C, SMAD1, MMP2, HGF, FLOT2, INPP5F, B3GNT9, FBXO11, MAP3K20, ARHGEF2, CUL4A, CAMK2G, ROBO2, FOXO3, RHOQ, PAK2, FBN1, ZMYND11, DYRK2, VTI1A, KCNK5, METAP2, PURB, PLAGL1, SOCS6, RBPMS2, SPRY2, DOT1L, SGK1, SMG1, VEGFA, BCL2, BHLHE22, FBXW2, TFG, XYLT1, UBE2I, EPN2, HLTF, WNK1, USP38, USP25, ZBTB11, LGR4, CDK2AP1, CDK6, WDTC1, PHF20, BAZ2B, STX16, PLAG1, GALNT7, TWF1, ROCK2, XRN1, PRKRA, KMT5C, FNDC3B, PCSK7, MAPK6, PROM1, GTPBP1, STX5, ORC2, PCGF3, EPHA2, MAP3K10, PDIK1L, STK39, SNAP25, TRAF6, CBX6, CCND1, HMGB2, CXCL12, JADE2, CSNK2A2, STX12, PAFAH1B1, RNF139, AMMECR1, SPNS1, SERP1, RCOR1, NCEH1, NCOA6, RC3H1, PDGFB, PSTPIP2, PIM1, NKX2-1, STAT5B, ZFP36, COL4A1, IDH1, ZFP91, SETD2, MAP2K4, IRAK1, GNB2, CCND2, PAK6, RERE, KLF4, ACHE, TAB2, ABL2, UBE2G1, ADAMTS14, NUDT21, HOXA3, ULK1, MAGOHB, BCL2L11, GAD1, MAP3K3, STK4, YWHAE, SRCAP, GRK5, MAP3K5, MITF, RCBTB1, MAP3K2, ULK2, PHF20L1, DYRK4, SENP1, H3-3B, ZBTB47, SEMA4D, MTM1, MAP3K11, UBE4B, PRKG1, KDM2B, PKN2, BAZ1A, CHD7, BRPF1, YY1, KLF11, SHANK3, FGFR3, TSHZ1, ARID5B, PCYT1B, MORF4L2, BACH1, SUV39H1, XPO1, NIPBL, MAPK14, YBX2, NCOA4, NEK6, SPOPL, MARCKSL1, ANK1, HOXB3, HMGCR, MARK3, MAPKBP1, RB1, BAZ2A, VCL, GRB10, SACS, ASB7, CSNK2A1, SPARC, CHFR, BSDC1, MED1, ACVR1C, TRIM2, NUMB, STYX, UBE2A, MEIS1, SLC25A15, HMGA1, NECTIN1, RB1CC1, GALNT10, STRADB, UBE2K

Column: stem0029-0847-SD1.doc-6-Target_Gene_Symbol
Caption: different donors and additionally two samples of CD133+ cells from mobilized leukapheresis (Supporting Information **Table 1**)
Genes (6): INPP5F, NUDT11, MYO5A, ARID5B, SH3RF1, COL24A1
